Paper: PMC11046951
Source: Rummagene, which extracts columns of genes from supplementary tables. Genes are given as human symbols even where the study used another organism, and not in the table's order.

Column: 12931_2024_2808_MOESM4_ESM.xlsx-up_PH_vs_Control-Unnamed_26
Genes (162): TRPM5, SPATA7, MYBL2, MAPK8IP3, TMEM266, ZNF618, KNDC1, BCKDHB, TFCP2L1, NUP88, ZFHX3, CIZ1, PRKG2, PRKD1, CNTNAP2, ADGRE5, PEX14, ARID4B, SV2B, SOX7, GRM3, SNED1, SLC35F3, PSMC4, NACC2, DDA1, FAM220A, ADAMTS9, FOXO3, MTO1, MKRN2OS, DPYSL5, XIRP2, INF2, COMMD10, PLEKHB2, PDZD2, FMNL2, C3, ADGRL2, TSEN2, SPAG16, AP5M1, CACNA1C, CAMTA1, PACRG, GRIN2B, S100A10, POLA1, FAXC, NFIA, IL2RB, STARD13, ASB5, RBM34, RUBCN, IGF2BP2, PRKAR1B, EPB41L5, PWWP3A, KCNG2, PTPRD, GLIS1, FAM222B, ZFYVE9, GSE1, BBOX1, COL21A1, NCS1, PAPPA2, SPTLC2, LRRC4C, NECTIN2, STIL, PRTN3, TENM4, FAM110A, SLC22A3, RRAS2, ITPR2, GRID2IP, IL1RAPL2, CAPN15, NMNAT3, BABAM2, DLG2, ELMO2, TPK1, MTA3, CNDP1, WDR76, MGA, ZFHX4, ZPLD1, CFC1B, RNF145, GNA14, SMAP2, MKX, ANKRD54, JPH2, PLEKHA5, PDE3B, SLC2A12, QTMAN, ZNF280C, PEX5L, TESK2, VPS18, ZBP1, DCAF5, BRMS1L, TNR, RGS6, DOCK5, ESPNL, PCLO, MRPL33, FAM13B, DOC2B, DOCK11, XPO5, PAM, CACNA1B, MNAT1, SARM1, DTX1, CAPZA2, PARP6, TBX5, SCMH1, CFC1, RPS6KA5, JARID2, POTEI, FYTTD1, VMA12, DLGAP1, PPY, ZSWIM5, ATP9B, MSL2, FAM169A, MAST4, NKTR, ANKS1B, POTEJ, EFNA2, EEFSEC, GRM4, NRXN3, FGD4, TRIM55, DIS3L2, LARP4B, ADGB, ATAD3C, CCDC80, TGM3, CHST8, VTN, TRPV6

Column: 12931_2024_2808_MOESM4_ESM.xlsx-up_PH_vs_Control-Unnamed_27
Genes (162): RNF145, RBM34, ADGB, BRMS1L, S100A10, ZNF280C, MNAT1, STARD13, PAPPA2, FAM13B, PACRG, VTN, CIZ1, EPB41L5, TENM4, GRM4, TFCP2L1, ZPLD1, SMAP2, KNDC1, NMNAT3, EEFSEC, DCAF5, TESK2, XPO5, PSMC4, MAST4, VMA12, ANKRD54, ANKS1B, ARID4B, SARM1, PAM, BBOX1, LARP4B, PDE3B, GRID2IP, AP5M1, DPYSL5, SOCS7, ADGRL2, PRTN3, INF2, PPY, ZNF618, PRKG2, POTEJ, ZFYVE9, SPTLC2, ZFHX3, PCLO, SPAG16, IL1RAPL2, IGF2BP2, DLG2, GSE1, PEX5L, RPS6KA5, CACNA1B, PDZD2, MTA3, NACC2, PARP6, ATAD3C, BABAM2, FAM220A, WDR76, CCDC80, CELF6, CNDP1, DDA1, FYTTD1, SPATA7, PTPRD, ZBP1, SCMH1, VPS18, DOCK5, CAPZA2, DOC2B, NRXN3, NKTR, FMNL2, DTX1, SV2B, POTEI, MGA, PLEKHA5, ZSWIM5, C3, CFC1, DOCK11, FAXC, COL21A1, TNR, MRPL33, SLC2A12, FGD4, POLA1, GLIS1, JPH2, ZFHX4, BCKDHB, TBX5, TSEN2, MAPK8IP3, KCNG2, CFC1B, ESPNL, ITPR2, IL2RB, MKX, SLC35F3, SOX7, SNED1, TRPM5, PEX14, NECTIN2, STIL, EFNA2, RUBCN, ELMO2, NUP88, XIRP2, FAM222B, PRKD1, DLGAP1, RRAS2, NFIA, FOXO3, ADAMTS9, JARID2, CAPN15, TPK1, TMEM266, TRIM55, GRM3, PRKAR1B, CHST8, MSL2, GNA14, ASB5, FAM110A, QTMAN, CNTNAP2, DIS3L2, NCS1, LRRC4C, TGM3, SLC22A3, MTO1, FAM169A, ATP9B, MKRN2OS, CACNA1C, RGS6, CAMTA1, MYBL2, PLEKHB2, TRPV6, COMMD10, GRIN2B

Column: 12931_2024_2808_MOESM4_ESM.xlsx-dn_PH_vs_Control-Unnamed_26; 12931_2024_2808_MOESM4_ESM.xlsx-dn_PH_vs_Control-Unnamed_27
Genes (150): TSPAN4, TTC28, ADAMTS2, ANKRD29, TEKT5, NFIX, TAF3, SLC9C1, SH3KBP1, KIRREL1, SCARA3, SCML2, L3MBTL3, RAPGEF4, CPXM2, METAP1D, HPSE2, FAM20C, NPHP3, SERPINB7, CTNND2, ASXL2, BCAR3, ANKRD30A, EVA1C, LMNTD1, TRERF1, MYO3A, TENM1, AARS1, CD2, SUPT6H, LHX3, PUM1, CEP112, RPS19, USP34, MTF1, FOXB1, GDI2, DSCAML1, GABRG3, MACROD2, DOCK6, GPALPP1, PDZD8, SFXN1, SOS1, VCF2, LAMA4, CAMK1D, LYZL4, ABCC8, SNX10, SETD2, NTN3, GALC, EXOC2, SLC13A3, GSTCD, LHFPL3, ZDHHC21, LPGAT1, CLASRP, ANKAR, CELSR2, DYNC2H1, TSPAN9, SEMA5A, MKLN1, PLSCR2, KRT80, ARPC4-TTLL3, PLPBP, BNC2, SLC38A9, SRGAP3, KATNIP, TFAP4, MEIS1, CSRNP1, BRPF3, GREB1, GRM8, EYS, TTC13, NLGN1, DCC, CELF4, RCOR1, PLCB1, WDPCP, PTMA, PTPN4, MAEA, SOX6, CPNE8, GALNT16, SERF2, SMAD3, COL7A1, EVC2, INTS12, DLX4, PPP2R5C, NCOR2, PDE7B, BBS5, SRPRB, PPFIA1, PCSK5, SFXN5, HSD17B14, GPAT4, MYO5A, FAM161A, NCOA7, ESRRG, PLCH1, ARL13B, CASZ1, NUP155, MEIS2, ARHGEF18, LRRTM4, TTLL3, ADAMTS4, ZCCHC7, PPP3CA, GPATCH11, DLG2, CDH13, PRKG1, MED23, SGMS1, SMC6, ASB14, MBNL2, ACAD11, DAB1, SNTB1, MYRIP, SCNN1B, KDM3B, SRRM3, OLFM3, HEATR5B, TPRG1, PLXDC2, GMIP
